Paper: PMC10147621
Gene lists read by software from the paper's tables and supplementary files (Rummagene). Names were converted to human gene symbols, whatever the organism studied; row order is not kept.

Column: 42003_2023_4852_MOESM3_ESM.xlsx-Figure_1d-Unnamed_1
Caption: are available for download from the NCBI Gene Expression Omnibus (GEO) (NCBI GEO no. GSE2**1**)  Supplementary data 1
Genes (52): OLFML2B, CD33, MERTK, HCLS1, IFI16, TMEM119, SLC2A5, CD163, P2RY13, GAS6, AIF1, CX3CR1, FOSB, SIGLEC7, TREM2, GPR34, RUNX1, CIITA, SALL1, SIGLEC12, TXNIP, MMP9, SIRPA, CSF3R, BLNK, PTPRC, IRF5, DNMT3B, SIGLEC5, IRF8, LIN28A, SLC17A9, POU5F1, C1QA, LY96, P2RY12, NANOG, SPI1, FTL, SLC37A2, SLCO2B1, SIGLEC14, TAL1, PROS1, CSF1R, ITM2B, DUSP1, MNDA, TRIM2, SPP1, SOX2, RGS1

Column: 42003_2023_4852_MOESM3_ESM.xlsx-Figure_1e-l-1e
Caption: are available for download from the NCBI Gene Expression Omnibus (GEO) (NCBI GEO no. GSE2**1**)  Supplementary data 1
Genes (8): PROS1, SPI1, SALL1, TMEM119, P2RY12, CSF1R, ITGAM, MERTK

Column: 42003_2023_4852_MOESM3_ESM.xlsx-Suppl_Figure_3-Unnamed_1
Caption: are available for download from the NCBI Gene Expression Omnibus (GEO) (NCBI GEO no. GSE2**1**)  Supplementary data 1
Genes (48): C4A, CMKLR1, CD84, LAPTM5, CXCL8, CX3CR1, TNF, HLA-DQB3, C1QB, C1QC, TLR6, A2M, C2, C3, HLA-DMB, C4B, TGFB1, NFKB1, HLA-DRA, CXCR4, C1QA, TGFBR1, CCR1, PTPN22, HLA-DQB2, ITGB3, MYD88, TLR5, CCR3, CCRL2, TLR4, CCR5, IL21R, TLR9, CSMD1, CXCL12, IL1B, CCL20, TLR7, ITGAM, TLR1, TLR10, CCL22, CCL3, CCL2, HLA-DPB1, VSIG4, CCR2

Column: 42003_2023_4852_MOESM3_ESM.xlsx-Suppl_Figure_4-Unnamed_1
Caption: are available for download from the NCBI Gene Expression Omnibus (GEO) (NCBI GEO no. GSE2**1**)  Supplementary data 1
Genes (5): IL1B, CIITA, NFKB1, HLA-DRB1, TNF
